Paper: PMC7959530 (part 2 of 6)
Gene lists read by software from the paper's tables and supplementary files (Rummagene). Names were converted to human gene symbols, whatever the organism studied; row order is not kept.

Column: pnas.2009206117.sd01.xlsx-EXO_R1_46_-_norm-Gene_Symbol
Genes (1438): AAAS, AARS2, AATF, ABCB1, ABCB7, ABCC1, ABCC4, ABCC5, ABCD3, ABCG2, ABHD10, ACACA, ACAD9, ACADM, ACADSB, ACAT1, ACIN1, ACO2, ACSL3, ACTB, ACTC1, ACTN1, ACTN4, ACTR3, ACVR1, ACVR1B, ACVR2A, ACVR2B, ADAM10, ADAM11, ADAM15, ADAM17, ADAM22, ADAM23, ADAM9, ADAMTS1, ADAR, ADCY3, ADCY9, ADIPOR1, ADO, AGPAT1, AGRN, AHCY, AHCYL1, AHSG, AIFM1, AK2, AKAP8, AKAP8L, ALB, ALCAM, ALDH18A1, ALDH1B1, ALDH1L2, ALDH2, ALDH3A2, ALDH5A1, ALDH8A1, ALDOA, ALG10, ALPL, AMBP, AMIGO2, AMOT, ANAPC7, ANK3, ANKH, ANKRD18A, ANO6, ANO8, ANP32A, ANP32E, ANTXR1, ANTXR2, ANXA2, ANXA6, AP2A1, AP2A2, AP2B1, AP2M1, AP3B1, APH1A, API5, APLP2, APMAP, APOA1, APOE, APOO, APP, ARF3, ARGLU1, ARHGAP23, ARHGEF39, ARID2, ARL1, ARL6IP1, ARL6IP5, ASIC1, ASNS, ATAD1, ATAD3A, ATAD3B, ATIC, ATP11C, ATP1A1, ATP1B1, ATP1B2, ATP1B3, ATP2A2, ATP2B1, ATP2B4, ATP5F1A, ATP5F1B, ATP5F1C, ATP5F1E, ATP5IF1, ATP5MC2, ATP5ME, ATP5MF, ATP5MG, ATP5MK, ATP5PB, ATP5PD, ATP5PO, ATP6AP1, ATP6V0A1, ATP6V1B2, ATP7A, ATRN, B2M, BANF1, BAZ1B, BCAM, BCAP31, BCL2L12, BCLAF1, BGN, BLTP2, BMPR1A, BMPR2, BMS1, BMX, BOP1, BRIX1, BSG, BTD, BTN2A1, BTN3A2, BZW1, C12orf43, C1QBP, C1orf159, C1orf35, C3orf52, CA12, CACNA2D1, CACNA2D2, CACTIN, CADM1, CADM4, CALR, CALU, CAND1, CANX, CAPN2, CAPNS1, CAPZB, CASP6, CAT, CBX5, CCDC47, CCN1, CCT2, CCT3, CCT4, CCT5, CCT6A, CCT7, CCT8, CD109, CD151, CD276, CD40, CD44, CD46, CD47, CD55, CD58, CD59, CD63, CD81, CD82, CD9, CD99, CD99L2, CDC42, CDC50A, CDH1, CDH2, CDIPT, CDK13, CDON, CELSR1, CELSR2, CEMIP2, CEPT1, CHCHD3, CHD1, CHD4, CHERP, CHTOP, CIRBP, CISD1, CISD2, CIT, CKAP4, CKAP5, CKB, CLDN12, CLDND1, CLEC11A, CLK3, CLTC, CMTM7, CNIH4, CNNM3, CNNM4, CNTFR, CNTN1, CNTNAP2, COL18A1, COLEC12, COMT, COPA, COX11, COX15, COX4I1, COX5A, COX7C, COXFA4, CPB2, CPD, CPM, CPNE3, CPOX, CPSF2, CPSF6, CPT2, CRB1, CS, CSE1L, CSF1, CSNK2A1, CSNK2A2, CSNK2B, CSPG5, CTNNA1, CTNNB1, CTNND1, CTPS1, CTR9, CTSD, CWC22, CXADR, CYB561, CYB5B, CYB5D2, CYB5R1, CYB5R3, CYBRD1, CYC1, CYCS, CYP51A1, CYP7B1, DAG1, DAP3, DARS2, DAZAP1, DBN1, DCBLD1, DCBLD2, DCD, DCXR, DDOST, DDRGK1, DDX1, DDX10, DDX17, DDX18, DDX21, DDX23, DDX24, DDX39A, DDX39B, DDX3X, DDX46, DDX5, DDX50, DDX54, DEK, DGCR2, DHCR24, DHCR7, DHRS7, DHX15, DHX30, DHX9, DIABLO, DISP1, DKC1, DLAT, DLD, DMBT1, DNAJA1, DNAJA2, DNAJA3, DNAJC11, DNASE1L1, DOLPP1, DPM1, DPM3, DPP4, DSC2, DSC3, DSG1, DSG2, DSP, DYNLL1, EBNA1BP2, ECE1, ECH1, ECHS1, ECI1, ECI2, EDIL3, EDNRA, EEF1A1, EEF1G, EEF2, EFNA2, EFNA3, EFNA5, EFNB1, EFNB2, EFNB3, EFTUD2, EGFL7, EGFR, EIF2S3, EIF3A, EIF3CL, EIF3D, EIF3E, EIF3F, EIF3K, EIF4A1, EIF4A3, EIF5A, EIF5B, EIF6, ELAC2, ELAPOR2, ELAVL1, EMB, EMD, ENO1, ENPP1, EPB41, EPB41L2, EPB41L3, EPHA2, EPHA3, EPHA4, EPHA5, EPHA7, EPHB1, EPHB2, EPHB3, EPHB4, ERBB2, ERH, ERLIN2, ERP29, ERP44, ESYT1, ETFA, EXOSC8, EXT1, EXT2, F11R, F2, F2R, F5, FADS1, FADS2, FAF2, FAM168A, FAM171A1, FAM171A2, FAT1, FAU, FBL, FBLN1, FCF1, FCGRT, FGFR1, FGFR2, FH, FHL1, FKBP10, FKBP8, FLNB, FLOT1, FLRT3, FLT4, FLVCR1, FOLR1, FREM2, FTSJ3, FUBP3, FUS, FXYD6, FYN, FZD1, FZD2, FZD3, FZD6, FZD7, GALNT1, GALNT2, GANAB, GAPDH, GAR1, GAS1, GEMIN4, GFM1, GFRA1, GGH, GGT1, GHITM, GJA1, GLA, GLDC, GLG1, GLS, GLUD1, GNA11, GNAI1, GNAI3, GNAS, GNB1, GNB2, GNL3, GOLIM4, GOLM1, GOT2, GPC1, GPC2, GPC3, GPC4, GPC6, GPM6B, GPR50, GRHPR, GRSF1, GRWD1, GSR, GSTM3, GTF2I, GTF3C4, GTPBP3, GTPBP4, H1-0, H1-2, H1-3, H1-4, H2AC20, H2AX, H2AZ1, H2BC11, H2BC18, HABP2, HACL2, HADH, HADHA, HADHB, HBD, HCCS, HDAC1, HDAC2, HEATR1, HEXA, HIBADH, HIBCH, HIGD1A, HLA-B, HLA-C, HLA-DRB1, HM13, HMGCL, HMGN2, HMOX2, HNRNPA0, HNRNPA1, HNRNPA2B1, HNRNPA3, HNRNPAB, HNRNPC, HNRNPD, HNRNPF, HNRNPH1, HNRNPH2, HNRNPH3, HNRNPK, HNRNPL, HNRNPM, HNRNPR, HNRNPU, HNRNPUL1, HNRNPUL2, HOXD13, HP1BP3, HRNR, HS2ST1, HS6ST2, HSD17B10, HSD17B11, HSD17B12, HSD17B4, HSP90AA1, HSP90AB1, HSP90B1, HSPA5, HSPA8, HSPA9, HSPD1, HSPE1, HSPG2, HTR2A, HYAL2, HYOU1, IARS2, IBA57, ICMT, IDH2, IDH3A, IFITM3, IFNAR1, IFNAR2, IFNGR1, IGF1R, IGF2BP2, IGF2R, IGSF1, IGSF3, IGSF8, IL10RB, IL13RA1, IL13RA2, IL17RA, IL18R1, IL1RAP, IL6ST, ILF2, ILF3, IMMT, IMPDH2, INSR, IPO4, IPO5, IPO7, IRS4, ISOC2, ITFG1, ITGA1, ITGA2, ITGA3, ITGA4, ITGA5, ITGA6, ITGA7, ITGA8, ITGAV, ITGB1, ITGB5, ITIH2, ITIH3, ITM2B, ITM2C, JAK1, JAM2, JAM3, JKAMP, JUP, KAT7, KDELR1, KDELR2, KHDRBS1, KHSRP, KIAA0319L, KIAA1549, KIAA2013, KLRG2, KPNA1, KPNA2, KPNA4, KPNA6, KPNB1, KPRP, KRI1, KRT1, KRT10, KRT14, KRT16, KRT17, KRT19, KRT2, KRT5, KRT6A, KRT6B, KRT9, KTN1, LAMA1, LAMA5, LAMB1, LAMC1, LAP3, LARS2, LAS1L, LAYN, LBR, LDHA, LDHB, LDLR, LETM1, LGALS3, LGMN, LGR4, LHFPL2, LMAN1, LMAN2, LMF2, LMNA, LMNB1, LMNB2, LNPEP, LRFN1, LRFN3, LRIG1, LRIG3, LRP1, LRP6, LRP8, LRPAP1, LRPPRC, LRRC1, LRRC4B, LRRC59, LRRC8A, LRRC8D, LSAMP, LSM7, LSR, LTBR, LUC7L2, LUC7L3, LUM, LYAR, LYN, LYPD1, LYZ, M6PR, MACROH2A1, MACROH2A2, MAK, MAN1A1, MARVELD1, MARVELD2, MARVELD3, MATR3, MAZ, MCAM, MCCC1, MCCC2, MCM5, MCTS1, MDC1, MDH2, MDK, MDN1, MEGF9, MERTK, MET, METAP1, METAP1D, MFAP1, MFAP3, MFAP3L, MFGE8, MGST1, MGST3, MICA, MICOS13, MIPEP, MIS18A, MKI67, MME, MMP15, MMP25, MND1, MOGS, MOXD1, MPHOSPH10, MPZL1, MRC2, MRPL1, MRPL10, MRPL12, MRPL28, MRPL3, MRPL35, MRPL43, MRPS27, MRPS30, MRTO4, MSH2, MSMO1, MT-ATP6, MT-CO1, MT-ND5, MTARC1, MTCH2, MTDH, MTHFD1L, MTOR, MTPAP, MTX2, MXRA7, MXRA8, MYADM, MYBBP1A, MYH9, MYL6, MYO1B, MYO1C, MYO1D, NAALAD2, NAP1L1, NAP1L4, NAT10, NCAM1, NCAM2, NCBP1, NCOA5, NCR3LG1, NCSTN, NDNF, NDUFB11, NDUFB6, NDUFS1, NDUFS2, NDUFS7, NDUFV1, NEDD4L, NENF, NEO1, NGFR, NHP2, NID1, NKAP, NKRF, NLGN1, NLGN2, NOC2L, NOC4L, NOL8, NOL9, NOLC1, NONO, NOP14, NOP16, NOP2, NOP56, NOP58, NOTCH1, NOTCH2, NOTCH3, NPM1, NPTN, NRAS, NRCAM, NRP1, NRP2, NRXN1, NRXN3, NSA2, NSDHL, NT5DC2, NTN1, NTPCR, NUCLEOLIN, NUMA1, NUP107, NUP133, NUP155, NUP160, NUP205, NUP214, NUP50, NUP62, NUP85, NUP98, NVL, OAT, OCIAD1, OCLN, OGFOD3, OGT, OR2T1, ORC3, OSBPL8, OSBPL9, OSTC, OXCT1, P2RY1, P4HB, PABPC4, PACC1, PAICS, PARK7, PARP1, PC, PCBP1, PCBP2, PCBP4, PCCA, PCDH10, PCDH7, PCDH9, PCDHGC3, PCMT1, PCNA, PDCD6IP, PDHA1, PDHB, PDIA3, PDIA4, PDIA6, PEF1, PELP1, PERP, PES1, PFN1, PGAM5, PGD, PGRMC1, PGRMC2, PHB1, PHB2, PHF5A, PHF6, PHGDH, PHIP, PI4KA, PIGS, PIGU, PITRM1, PIWIL2, PKM, PKP2, PLAUR, PLD3, PLEKHA5, PLOD1, PLS3, PLXDC2, PLXNA1, PLXNA2, PLXNB2, PLXND1, PMPCA, PMPCB, PNN, PODXL, PODXL2, POLR2A, POLRMT, POPDC1, POR, PPA2, PPIA, PPIB, PPIF, PPIG, PPP1CA, PPP2R1B, PRAF2, PRDX1, PRDX3, PRDX4, PRDX5, PRKAG1, PRKAR2A, PRKCSH, PRKDC, PRNP, PROCR, PROZ, PRP4K, PRPF19, PRPF38A, PRPF38B, PRPF40A, PRPF6, PRPF8, PRRT4, PRSS1, PRTG, PSAP, PSEN1, PSENEN, PSIP1, PSMB7, PSMD12, PSMD14, PSMD2, PTBP1, PTCD3, PTGES3, PTGFRN, PTGIS, PTK7, PTPN1, PTPRA, PTPRD, PTPRF, PTPRG, PTPRK, PTPRS, PTPRU, PTRH2, PUF60, PVR, PXDN, PYCR2, QRSL1, QSOX2, RAB10, RAB11B, RAB13, RAB14, RAB1A, RAB1B, RAB2A, RAB35, RAB5C, RAB7A, RAC1, RAN, RANBP2, RANGAP1, RAP1A, RAP2A, RARS1, RAVER1, RBBP6, RBBP7, RBM25, RBM3, RBM39, RBM4, RBMX, RCC1, RCC2, RCN1, RDH11, RECK, REEP5, RER1, RFC1, RFC2, RFC5, RGMB, RHBDD2, RHOA, RHOT2, RNF150, RNPS1, ROBO1, ROR1, ROR2, RPF2, RPGRIP1L, RPL10, RPL10A, RPL11, RPL12, RPL13, RPL13A, RPL14, RPL15, RPL18, RPL18A, RPL19, RPL21, RPL22, RPL23, RPL23A, RPL24, RPL26, RPL27, RPL27A, RPL28, RPL29, RPL3, RPL30, RPL31, RPL32, RPL34, RPL35, RPL35A, RPL36, RPL36A, RPL37, RPL37A, RPL4, RPL5, RPL6, RPL7, RPL7A, RPL7L1, RPL8, RPL9, RPLP0, RPLP2, RPN1, RPN2, RPS10, RPS11, RPS12, RPS13, RPS14, RPS15, RPS15A, RPS16, RPS18, RPS19, RPS2, RPS20, RPS21, RPS23, RPS24, RPS25, RPS27, RPS27A, RPS28, RPS3, RPS3A, RPS4X, RPS5, RPS6, RPS7, RPS8, RPS9, RPSA, RRP1, RRP12, RRP15, RRP9, RRS1, RSL1D1, RSPRY1, RSRC2, RTN3, RTN4, RTN4R, RTN4RL2, RUVBL1, RUVBL2, RYR2, RYR3, SAFB, SAP18, SATB2, SCAF1, SCAMP2, SCAMP3, SCAMP4, SCARB1, SCARF2, SCD, SCP2, SCRIB, SDAD1, SDC2, SDCBP, SDHA, SDHB, SDHC, SDK1, SDK2, SEC13, SEC22B, SEC61A1, SEC61A2, SEC61B, SEC63, SEMA4B, SEMA4C, SEMA4D, SEMA6A, SERINC1, SERINC5, SERPINB12, SERPINC1, SERPINH1, SET, SEZ6L2, SF1, SF3A1, SF3A2, SF3A3, SF3B1, SF3B2, SF3B3, SF3B4, SFPQ, SFT2D2, SFXN1, SHISA2, SHMT2, SIRPA, SKIC8, SKP1, SLC12A2, SLC12A6, SLC12A7, SLC16A1, SLC16A10, SLC16A2, SLC17A2, SLC19A1, SLC19A2, SLC19A3, SLC1A3, SLC1A4, SLC1A5, SLC20A1, SLC20A2, SLC22A5, SLC23A2, SLC25A1, SLC25A11, SLC25A13, SLC25A15, SLC25A3, SLC25A5, SLC25A6, SLC26A2, SLC26A6, SLC29A1, SLC2A1, SLC30A1, SLC31A1, SLC35F1, SLC35F2, SLC37A4, SLC38A1, SLC38A2, SLC38A3, SLC39A10, SLC39A14, SLC39A6, SLC39A7, SLC3A2, SLC43A1, SLC43A2, SLC44A1, SLC44A2, SLC46A1, SLC4A11, SLC4A2, SLC4A4, SLC4A7, SLC52A2, SLC5A3, SLC5A6, SLC6A11, SLC6A15, SLC6A8, SLC6A9, SLC7A1, SLC7A11, SLC7A2, SLC7A3, SLC7A5, SLC7A6, SLC8A1, SLIT2, SLITRK3, SLITRK5, SLK, SMARCA5, SMARCC1, SMC1A, SMPDL3B, SMS, SMU1, SND1, SNRNP200, SNRNP27, SNRNP40, SNRNP70, SNRPA, SNRPB, SNRPC, SNRPD1, SNRPD2, SNRPD3, SOAT1, SON, SORT1, SPARCL1, SPCS1, SPCS2, SPEN, SPP2, SPTAN1, SPTLC1, SQSTM1, SREK1, SREK1IP1, SRP14, SRP68, SRP72, SRPRB, SRRM1, SRRM2, SRRT, SRSF1, SRSF11, SRSF3, SRSF4, SRSF5, SRSF6, SRSF7, SRSF8, SRSF9, SSBP1, SSR1, SSR3, SSR4, SSRP1, SSTR2, STAG2, STEAP1, STEAP2, STEAP3, STOML2, STT3A, STT3B, STX12, STXBP3, SUB1, SUCLG1, SUGP2, SULF2, SUPT16H, SURF4, SUSD5, SV2A, SYNCRIP, SYNGR2, SYPL1, TAGLN2, TARDBP, TARS2, TASOR, TBL3, TBP, TCOF1, TCP1, TECR, TELO2, TENM3, TEX10, TEX264, TFAM, TFRC, TG, TGFBR1, TGFBR3, THAP9, THBD, THBS1, THOC2, THOC3, THOC6, THRAP3, TIMM44, TIMM50, TIMP3, TM2D1, TM9SF2, TM9SF3, TM9SF4, TMCO1, TMED10, TMED2, TMED4, TMED9, TMEM106B, TMEM109, TMEM132E, TMEM14C, TMEM161A, TMEM209, TMEM231, TMEM33, TMEM45A, TMEM47, TMEM67, TMOD2, TMPO, TMX1, TNFRSF10B, TNFRSF10D, TNIK, TNPO1, TOMM20, TOMM22, TOMM40, TOMM7, TOP1, TOP2A, TOP2B, TP53, TPBG, TPM2, TPR, TRA2A, TRA2B, TRABD, TRAP1, TRIM28, TRIP12, TRMT10C, TSFM, TSLIG3B, TSPAN14, TSPAN15, TSPAN3, TSPAN33, TSPAN6, TSPO, TTC14, TTC3, TTC38, TTYH2, TTYH3, TUBA1A, TUBA4A, TUBB, TUBB1, TUBB4B, TUFM, TXNDC12, TXNDC5, U2AF2, U2SURP, UBA1, UBE2I, UBQLN4, UBTF, UHRF2, ULBP2, ULBP3, UNC5B, UNC5C, UQCRC1, UQCRC2, UQCRQ, URB1, URB2, USP14, USP39, UTP15, UTP18, UTP20, UTP25, VAPA, VAPB, VASN, VCAN, VCP, VDAC1, VDAC2, VDAC3, VIM, VKORC1, VLDLR, VTN, WBP11, WDR12, WDR3, WDR36, WDR43, WDR6, WDR75, WLS, WNT5A, XAB2, XPO1, XPR1, XRCC1, XRCC5, XRCC6, XRN2, YBX1, YES1, YIPF5, YTHDC1, YWHAE, YWHAG, ZC3H18, ZC3HAV1, ZC3HC1, ZCCHC17, ZDHHC18, ZDHHC20, ZDHHC5, ZFR, ZMPSTE24, ZMYM3, ZMYM4, ZMYND8, ZNF326

Column: pnas.2009206117.sd01.xlsx-EXO_R2_53_-_norm-Gene_Symbol
Genes (1276): A2M, AAAS, ABCB1, ABCC1, ABCC4, ABCD3, ABCF1, ABHD10, ACACA, ACAD9, ACADM, ACADSB, ACADVL, ACAT1, ACIN1, ACO2, ACSL3, ACTB, ACTC1, ACTN1, ACTN4, ACTR3, ACVR1, ACVR1B, ACVR2A, ACVR2B, ADAM10, ADAM15, ADAM17, ADAM21, ADAM22, ADAM9, ADAR, ADIPOR1, ADO, AGK, AGPAT1, AHNAK, AHSG, AIFM1, AIP, AK2, AKAP8, ALB, ALCAM, ALDH18A1, ALDH2, ALDOA, ALPL, ALYREF, AMIGO2, AMOT, ANKH, ANKRD18A, ANO6, ANP32B, ANTXR1, ANTXR2, ANXA1, ANXA2, ANXA6, AP1B1, AP2A1, AP2B1, APH1A, API5, APLP2, APOA1, APP, ARGLU1, ARHGAP23, ARHGEF39, ARL15, ARL6IP5, ARVCF, ASIC1, ASNS, ATAD1, ATAD3A, ATAD3B, ATL2, ATP11C, ATP1A1, ATP1B1, ATP1B2, ATP1B3, ATP2A2, ATP2B1, ATP2B4, ATP5F1A, ATP5F1B, ATP5F1C, ATP5IF1, ATP5MC2, ATP5ME, ATP5MF, ATP5PB, ATP5PD, ATP5PO, ATP6AP1, ATP6V0A1, ATP7A, ATRN, AZGP1, B2M, BANF1, BAZ1B, BAZ2A, BCAM, BCAP31, BCL2L12, BCLAF1, BGN, BLTP2, BMPR1A, BMPR2, BOP1, BRD9, BRIX1, BSG, BST2, BTN2A1, BTN3A2, BUB3, C1QBP, C1orf159, C1orf35, C3orf52, C5orf15, CA12, CACHD1, CACNA2D1, CACNA2D2, CADM1, CADM4, CALML5, CALR, CALU, CAMLG, CAND1, CANX, CAPN1, CAPN2, CAPNS1, CAPRIN1, CAPZB, CASP14, CAT, CBX5, CCN1, CCNL1, CCNYL1, CCT2, CCT4, CCT5, CCT6A, CCT7, CCT8, CD109, CD14, CD151, CD276, CD40, CD44, CD46, CD47, CD55, CD58, CD59, CD81, CD82, CD9, CD99, CD99L2, CDC42, CDC50A, CDC5L, CDH1, CDH13, CDH2, CDIPT, CDON, CEBPZ, CELSR2, CEMIP2, CEPT1, CHCHD3, CHD3, CHERP, CIRBP, CKAP4, CKAP5, CKB, CLCC1, CLDN1, CLDN12, CLDND1, CLEC11A, CLTC, CMTM3, CMTM6, CMTM7, CNNM3, CNNM4, CNPY2, CNTFR, CNTLN, CNTN1, CNTNAP2, COL18A1, COLEC12, COMT, COPA, COPB2, COX11, COX4I1, COX5A, COX5B, COX6B1, COX7C, COXFA4, CPD, CPM, CPNE1, CPNE3, CPSF2, CS, CSE1L, CSNK2A1, CSNK2A2, CSNK2B, CSPG4, CSPG5, CSTA, CSTF2T, CSTF3, CTNNA1, CTNNB1, CTNND1, CTPS1, CTSD, CXADR, CXCR4, CYB5B, CYB5R3, CYBA, CYC1, CYCS, CYP4X1, CYP51A1, DAD1, DAG1, DAP3, DAZAP1, DBN1, DCBLD1, DCBLD2, DCD, DCXR, DDOST, DDX1, DDX17, DDX18, DDX21, DDX24, DDX39B, DDX3X, DDX46, DDX5, DDX52, DDX56, DEK, DES, DHCR7, DHRS1, DHX15, DHX30, DHX9, DKC1, DLAT, DLD, DNAH9, DNAJA1, DNAJA3, DNASE1L1, DPM3, DPP4, DSC1, DSC2, DSC3, DSG1, DSG2, DSP, DYNLL1, ECE1, ECHS1, ECI1, EDIL3, EDNRA, EEF1A1, EEF1G, EEF2, EFEMP1, EFNA3, EFNA5, EFNB1, EFNB2, EFNB3, EFR3A, EFTUD2, EGF, EGFL7, EGFR, EIF2S3, EIF4A1, EIF4A3, EIF5A, EIF6, ELAC2, ELAVL1, EMB, EMC1, EMC2, EMD, ENG, ENO1, ENPP1, ENPP7, EPB41, EPB41L2, EPB41L3, EPHA2, EPHA3, EPHA4, EPHA5, EPHA7, EPHB2, EPHB3, EPHB4, EPPK1, ERAL1, ERBB2, ERH, ERP44, ESAM, ESYT1, ETFA, EXOSC8, EZR, F11R, F2, F3, F5, FADS1, FADS2, FAM171A1, FAM171A2, FASN, FBL, FBLN1, FBLN2, FGFR1, FH, FHL1, FKBP10, FKBP8, FLG, FLG2, FLNC, FLOT2, FLRT3, FLT4, FLVCR1, FN1, FREM2, FTSJ3, FUBP3, FUS, FXR1, FXYD6, FZD2, FZD3, FZD6, FZD7, GALNT2, GANAB, GAPDH, GAR1, GAS1, GFM1, GFRA1, GGH, GGT1, GJA1, GLA, GLG1, GLS, GM2A, GNA11, GNAI1, GNAI2, GNAI3, GNAQ, GNAS, GNB1, GNB2, GNL3, GNPAT, GOLGA7, GOLIM4, GOLM1, GOT2, GPC1, GPC3, GPC4, GPC6, GPR50, GRPEL1, GRSF1, GRWD1, GSTM3, GTF2I, GTF3C3, GTF3C4, GTPBP4, GYPC, H1-0, H1-2, H1-3, H1-4, H2AC20, H2AX, H2AZ1, H2BC18, H2BC26, HADHA, HADHB, HAPLN3, HBD, HCCS, HDAC1, HDAC2, HEATR1, HES7, HIGD1A, HLA-A, HLA-B, HM13, HMGA1, HMGN2, HMOX2, HNRNPA0, HNRNPA1, HNRNPA2B1, HNRNPA3, HNRNPAB, HNRNPC, HNRNPD, HNRNPF, HNRNPH1, HNRNPH2, HNRNPH3, HNRNPK, HNRNPL, HNRNPM, HNRNPR, HNRNPU, HNRNPUL1, HNRNPUL2, HOXD13, HP1BP3, HRNR, HS6ST2, HSD17B10, HSD17B4, HSDL2, HSP90AB1, HSP90B1, HSPA5, HSPA8, HSPA9, HSPB1, HSPD1, HSPE1, HTR2A, HYOU1, IARS2, IBA57, ICAM2, IDH2, IDH3A, IFNAR1, IFNGR1, IGF1R, IGF2BP1, IGF2R, IGSF3, IGSF8, IL10RB, IL13RA1, IL1RAP, IL6ST, ILF2, ILF3, IMMT, INSR, IPO5, IRS4, ISOC2, ITFG1, ITGA1, ITGA2, ITGA3, ITGA4, ITGA5, ITGA6, ITGA7, ITGA8, ITGAV, ITGB1, ITGB5, ITIH2, ITIH3, ITM2B, ITM2C, JAM2, JAM3, JKAMP, JUP, KDELR1, KHDRBS1, KHSRP, KIAA0319L, KIAA1143, KIAA1549, KITLG, KLHL7, KLRG2, KPLCE, KPNA2, KPNA4, KPNA6, KPNB1, KPRP, KRT1, KRT10, KRT13, KRT14, KRT16, KRT17, KRT2, KRT4, KRT5, KRT6A, KRT6B, KRT73, KRT77, KRT78, KRT80, KRT9, KTN1, L1CAM, LAMB1, LAMC1, LAP3, LARS1, LAS1L, LAYN, LBR, LDHA, LDHB, LDLR, LGALS3, LGR4, LHFPL2, LIN7A, LMAN1, LMAN2, LMF2, LMNA, LMNB1, LNPEP, LRFN1, LRFN3, LRIG1, LRP6, LRP8, LRPAP1, LRPPRC, LRRC1, LRRC4B, LRRC59, LRRC8A, LRRC8C, LRRC8D, LSAMP, LSR, LTV1, LUC7L, LUC7L3, LUM, LYAR, LYN, LYPD1, M6PR, MACROH2A1, MARCKS, MARVELD2, MARVELD3, MATR3, MAVS, MCAM, MCCC1, MCCC2, MDH2, MDK, MDN1, MEGF9, MERTK, MET, METAP1, MFAP3, MFGE8, MGST3, MICA, MIF, MKI67, MLEC, MME, MMP15, MOXD1, MPP2, MPZL1, MRC2, MRPL10, MRPL12, MRPL28, MRPL3, MRPS27, MRPS30, MRTO4, MT-CO2, MTARC1, MTCH2, MTHFD1L, MXRA7, MXRA8, MYADM, MYBBP1A, MYH10, MYH9, MYL6, MYO1B, MYO1C, NAA15, NAALAD2, NAP1L1, NAT10, NCAM1, NCBP1, NCR3LG1, NCSTN, NDNF, NDUFA9, NDUFB10, NDUFS2, NDUFS7, NDUFV1, NENF, NEO1, NGFR, NHP2, NID1, NID2, NKAP, NKRF, NLGN1, NLGN2, NOC2L, NOC4L, NOL11, NOL9, NOLC1, NOMO2, NONO, NOP16, NOP2, NOP56, NOP58, NOTCH1, NOTCH2, NOTCH3, NPM1, NPTN, NRAS, NRCAM, NRP1, NRP2, NSDHL, NT5DC2, NT5E, NTN1, NUCB1, NUCB2, NUCLEOLIN, NUMA1, NUP107, NUP133, NUP155, NUP160, NUP205, NUP210, NUP214, NUP62, NUP85, NUP98, NVL, OAT, OBSL1, OCLN, OGFOD3, OGT, OXCT1, P4HB, PABPC4, PACC1, PANX1, PARK7, PARP1, PBRM1, PC, PCBP1, PCBP2, PCCA, PCDH10, PCDH17, PCDH7, PCDH9, PCDHGC3, PCMT1, PCNA, PCYOX1, PDCD11, PDCD6IP, PDE12, PDHA1, PDHB, PDIA3, PDIA4, PDIA6, PDK3, PEF1, PELP1, PERP, PES1, PFN1, PGAM5, PGD, PGK1, PGRMC1, PGRMC2, PHB1, PHB2, PHF5A, PHF6, PI4KA, PIGS, PIGU, PIP, PKM, PKP2, PLAUR, PLD3, PLEC, PLLP, PLS3, PLXDC2, PLXNA1, PLXNA2, PLXNB2, PMPCA, PMPCB, PNN, PNPT1, PODXL, PODXL2, POLR2A, POLR2D, POLRMT, POR, PPA2, PPIA, PPIB, PPIG, PPP1CA, PPP1R12A, PPP2R1A, PRAF2, PRDX1, PRDX2, PRDX3, PRDX4, PRDX5, PRKAG1, PRKAR2A, PRKCI, PRKDC, PRMT1, PRNP, PROCR, PRP4K, PRPF19, PRPF38A, PRPF38B, PRPF40A, PRPF6, PRPF8, PRRT4, PRSS1, PRSS37, PRTG, PSAP, PSEN1, PSENEN, PSIP1, PSMC4, PSMD2, PSME2, PTBP1, PTCD3, PTGES3, PTGFRN, PTGIS, PTK7, PTPN1, PTPRA, PTPRD, PTPRF, PTPRG, PTPRJ, PTPRK, PTPRM, PTPRS, PTPRU, PTRH2, PUF60, PVR, PYCR1, RAB10, RAB11B, RAB13, RAB14, RAB1B, RAB2B, RAB35, RAB5C, RAB7A, RAC1, RAD50, RAE1, RALY, RAN, RANBP2, RANGAP1, RAP1B, RARS1, RBBP6, RBBP7, RBM15, RBM25, RBM34, RBM39, RBM4, RBMX, RCC1, RCN1, RDH11, RECK, RELL1, RER1, RFC2, RGMA, RGMB, RHBDF2, RHOA, RHOT1, RHOT2, RIF1, RNF150, RNPS1, ROBO1, ROR1, ROR2, RPF2, RPL10, RPL10A, RPL11, RPL12, RPL13, RPL13A, RPL14, RPL15, RPL18, RPL18A, RPL19, RPL21, RPL22, RPL23, RPL23A, RPL24, RPL26, RPL27, RPL27A, RPL28, RPL29, RPL3, RPL30, RPL31, RPL32, RPL34, RPL35A, RPL36A, RPL4, RPL5, RPL6, RPL7, RPL7A, RPL7L1, RPL8, RPL9, RPLP0, RPLP1, RPLP2, RPN1, RPN2, RPS10, RPS11, RPS12, RPS13, RPS14, RPS15A, RPS16, RPS18, RPS19, RPS2, RPS21, RPS23, RPS24, RPS25, RPS27, RPS27A, RPS28, RPS3, RPS3A, RPS4X, RPS5, RPS6, RPS7, RPS8, RPS9, RPSA, RRBP1, RRP12, RSL1D1, RSPRY1, RTN3, RTN4R, RTN4RL2, RUVBL1, RYR2, S100A10, S100A11, S100A16, S100A7, S100A9, SAFB, SAP18, SCAMP2, SCAMP3, SCAMP4, SCARB1, SCARF2, SCD, SCP2, SCRIB, SDC2, SDHA, SDHB, SDK1, SDK2, SDR39U1, SEC61A1, SEC61A2, SEC63, SEMA4B, SEMA4C, SEMA4D, SEMA6A, SEMA6D, SEMG1, SEMG2, SERBP1, SERINC1, SERINC5, SERPINB12, SERPINC1, SERPINH1, SEZ6L2, SF1, SF3A1, SF3A3, SF3B1, SF3B2, SF3B3, SF3B4, SFN, SFPQ, SFT2D2, SFXN1, SHISA2, SHMT2, SIRPA, SKP1, SLC12A2, SLC12A7, SLC16A1, SLC16A10, SLC16A13, SLC16A2, SLC16A3, SLC19A1, SLC19A2, SLC19A3, SLC1A3, SLC1A4, SLC1A5, SLC20A1, SLC20A2, SLC22A5, SLC23A2, SLC25A1, SLC25A10, SLC25A11, SLC25A13, SLC25A22, SLC25A3, SLC25A5, SLC25A6, SLC26A2, SLC26A6, SLC29A1, SLC2A1, SLC2A3, SLC30A1, SLC31A1, SLC35F1, SLC35F2, SLC38A1, SLC38A2, SLC38A3, SLC39A10, SLC39A14, SLC39A6, SLC39A7, SLC3A2, SLC43A1, SLC44A1, SLC44A2, SLC46A1, SLC4A2, SLC4A4, SLC4A7, SLC52A2, SLC5A3, SLC5A6, SLC6A15, SLC6A9, SLC7A1, SLC7A11, SLC7A2, SLC7A3, SLC7A5, SLC7A6, SLC9A1, SLC9A6, SLIT2, SLITRK3, SLITRK5, SLK, SMARCA5, SMC1A, SMPDL3B, SMU1, SNAP23, SND1, SNRNP200, SNRNP35, SNRNP40, SNRNP70, SNRPA, SNRPA1, SNRPB, SNRPC, SNRPD1, SNRPD2, SNRPD3, SNRPE, SOD2, SORT1, SPCS1, SPCS2, SPRR3, SPTAN1, SPTBN1, SPTLC1, SREK1, SREK1IP1, SRP68, SRRM1, SRRM2, SRSF1, SRSF11, SRSF2, SRSF3, SRSF4, SRSF5, SRSF6, SRSF7, SRSF9, SSB, SSBP1, SSR1, SSR3, SSRP1, STAG2, STEAP1, STEAP2, STEAP3, STOML2, STT3A, STT3B, STXBP3, SUB1, SUCLG1, SUGP2, SUPT16H, SURF4, SUSD5, SV2A, SYNCRIP, SYNGR2, SYPL1, TARDBP, TBL3, TCOF1, TCP1, TECR, TENM3, TFRC, TGFBR1, THBD, THBS1, THOC2, THOC6, THRAP3, TIA1, TIAL1, TIMM50, TIMP3, TJP1, TM2D1, TM9SF2, TM9SF3, TMED10, TMED4, TMEM109, TMEM132A, TMEM132E, TMEM14C, TMEM33, TMEM47, TMEM59, TMPO, TMX1, TNFRSF10B, TNFRSF10D, TNFSF4, TNPO1, TOMM20, TOMM40, TOP1, TOP2A, TOP2B, TP53, TPBG, TPR, TRA2A, TRA2B, TRAP1, TRIM28, TRIM37, TRIO, TSLIG3B, TSPAN14, TSPAN15, TSPAN33, TSPAN6, TSPAN9, TSPO, TTC3, TTC38, TTYH3, TUBA1A, TUBA4A, TUBB, TUFM, TXN, TXNDC12, TXNDC5, U2AF2, U2SURP, UBA1, UBE2I, UBTF, ULBP1, ULBP2, ULBP3, UNC5B, UNC5C, UQCR10, UQCRC1, UQCRC2, UQCRFS1, URB1, URB2, USP14, USP39, UTP20, VAPA, VASN, VCAN, VCP, VDAC1, VDAC2, VDAC3, VIM, VKORC1, VMP1, VTN, WDR12, WDR3, WDR43, WDR6, WDR75, WLS, WNT5A, XPO1, XPO5, XPR1, XRCC1, XRCC5, XRCC6, XRN2, YES1, YLPM1, YWHAE, YWHAZ, ZBED11, ZC3HAV1L, ZCCHC17, ZDHHC18, ZDHHC20, ZDHHC5, ZMPSTE24, ZMYM3, ZNF326

Column: pnas.2009206117.sd01.xlsx-EXO_R1_R2_588-Unnamed_1
Genes (568): ABCC1, ABCC4, ABCD3, ACACA, ACAT1, ACIN1, ACO2, ACTB, ACVR1B, ACVR2A, ADAM10, ADAM15, ADAM17, ADAM22, ADAM9, ADAR, ADIPOR1, ADO, AHSG, AIFM1, ALB, ALCAM, ALDH18A1, ALDH2, ALDOA, ALPL, AMOT, ANO6, ANTXR1, ANTXR2, ANXA2, ANXA6, APLP2, APP, ARGLU1, ASIC1, ATP11C, ATP1A1, ATP1B1, ATP1B3, ATP2A2, ATP2B1, ATP2B4, ATP5F1A, ATP5F1B, ATP5PB, ATP6V0A1, ATP7A, ATRN, BANF1, BCAM, BCAP31, BCLAF1, BMPR1A, BMPR2, BRIX1, BSG, BTN2A1, C1orf35, CACNA2D2, CADM1, CADM4, CALR, CALU, CANX, CAT, CD109, CD151, CD276, CD40, CD44, CD47, CD55, CD59, CD81, CD9, CD99L2, CDC50A, CDH1, CDH2, CDON, CELSR2, CEMIP2, CHERP, CLDND1, CLTC, CNNM3, CNNM4, CNTFR, CNTN1, COLEC12, CPD, CPM, CPNE3, CS, CSNK2A1, CTNNA1, CTNNB1, CTNND1, CXADR, CYB5R3, CYP51A1, DAG1, DBN1, DCBLD1, DCBLD2, DDX1, DDX17, DDX18, DDX21, DDX3X, DDX46, DDX5, DHX15, DHX9, DKC1, DLD, DNASE1L1, DSC2, DSC3, DSG2, DSP, ECE1, ECHS1, EDIL3, EEF1A1, EEF1G, EEF2, EFNA5, EFNB1, EFNB2, EFNB3, EFTUD2, EGFR, EIF4A3, ELAVL1, EMB, ENO1, ENPP1, EPB41L2, EPHA2, EPHA3, EPHA4, EPHA7, EPHB3, EPHB4, ERBB2, ERH, ERP44, ESYT1, ETFA, F11R, F2, F5, FADS2, FAM171A1, FBL, FBLN1, FGFR1, FKBP8, FLRT3, FLVCR1, FTSJ3, FUBP3, FUS, FZD6, FZD7, GANAB, GAPDH, GAS1, GJA1, GLS, GNAI1, GNAI3, GNAS, GNB1, GNB2, GNL3, GOLIM4, GOLM1, GOT2, GPC1, GPC3, GPC4, GPC6, GTPBP4, H1-2, H1-3, H1-4, H2AC20, HADHA, HCCS, HEATR1, HLA-B, HMOX2, HNRNPA0, HNRNPA1, HNRNPA2B1, HNRNPA3, HNRNPAB, HNRNPD, HNRNPF, HNRNPH1, HNRNPH2, HNRNPH3, HNRNPK, HNRNPL, HNRNPM, HNRNPR, HSD17B10, HSP90AB1, HSP90B1, HSPA5, HSPA8, HSPA9, HSPD1, HSPE1, IARS2, IFNGR1, IGF1R, IGF2R, IGSF3, IGSF8, IL1RAP, IL6ST, ILF2, ILF3, IMMT, INSR, IRS4, ITGA1, ITGA2, ITGA3, ITGA4, ITGA5, ITGA7, ITGA8, ITGAV, ITGB1, ITGB5, ITIH2, ITM2B, JAM3, JUP, KHSRP, KIAA0319L, KIAA1549, KLRG2, KPNA2, KPNB1, KRT1, KRT10, KRT14, KRT16, KRT17, KRT2, KRT5, KRT6A, KRT9, LAMB1, LAMC1, LAP3, LBR, LDHA, LDHB, LDLR, LGALS3, LMAN1, LMAN2, LMNB1, LNPEP, LRFN1, LRFN3, LRPPRC, LRRC4B, LRRC59, LRRC8A, LRRC8D, LSAMP, LUC7L3, MACROH2A1, MARVELD2, MATR3, MCAM, MCCC1, MDH2, MERTK, MET, METAP1, MFAP3, MFGE8, MGST3, MME, MMP15, MOXD1, MPZL1, MRC2, MTCH2, MTHFD1L, MXRA8, MYADM, MYBBP1A, NAT10, NCR3LG1, NCSTN, NDNF, NENF, NEO1, NKRF, NOL9, NONO, NOP2, NOP56, NOP58, NOTCH2, NOTCH3, NPM1, NPTN, NRCAM, NRP1, NRP2, NSDHL, NUCLEOLIN, OAT, OCLN, OGFOD3, P4HB, PARP1, PC, PCBP1, PCBP2, PCCA, PCDH10, PCDH7, PCDH9, PCDHGC3, PDCD6IP, PDHA1, PDHB, PDIA3, PDIA4, PDIA6, PGRMC1, PGRMC2, PHB1, PHB2, PLD3, PLS3, PLXNA1, PLXNA2, PLXNB2, PMPCB, PNN, PODXL, PPIA, PPIB, PPP1CA, PRDX1, PRDX3, PRKDC, PRNP, PROCR, PRP4K, PRPF19, PRPF38A, PRPF38B, PRPF40A, PRPF8, PRTG, PSIP1, PTBP1, PTGFRN, PTGIS, PTK7, PTPRA, PTPRG, PTPRK, PTPRU, PVR, RAB13, RAB14, RAB5C, RAB7A, RANBP2, RBM25, RBMX, RCN1, ROBO1, ROR1, ROR2, RPL10, RPL10A, RPL11, RPL12, RPL13, RPL13A, RPL15, RPL18, RPL18A, RPL23, RPL24, RPL27, RPL27A, RPL3, RPL30, RPL32, RPL34, RPL4, RPL5, RPL6, RPL7, RPL7A, RPL8, RPL9, RPLP0, RPN1, RPS10, RPS11, RPS12, RPS13, RPS16, RPS2, RPS23, RPS27A, RPS3, RPS3A, RPS4X, RPS5, RPS6, RPS7, RPS8, RPS9, RRP12, RSL1D1, RTN4R, RTN4RL2, RUVBL1, SAFB, SCAMP4, SCARB1, SCARF2, SCP2, SDHA, SDK2, SEC61A1, SEC63, SEMA4C, SEMA4D, SEMA6A, SERPINC1, SERPINH1, SF3A3, SF3B1, SF3B3, SFPQ, SFXN1, SHISA2, SHMT2, SLC12A2, SLC12A7, SLC16A1, SLC19A1, SLC19A2, SLC1A3, SLC1A5, SLC20A1, SLC20A2, SLC23A2, SLC25A5, SLC26A2, SLC26A6, SLC29A1, SLC2A1, SLC30A1, SLC35F2, SLC38A1, SLC38A2, SLC39A10, SLC39A14, SLC39A6, SLC3A2, SLC44A1, SLC4A2, SLC4A7, SLC5A6, SLC6A9, SLC7A1, SLC7A11, SLC7A2, SLC7A3, SLC7A5, SLIT2, SLITRK3, SLITRK5, SMARCA5, SMPDL3B, SND1, SNRNP200, SNRNP70, SORT1, SREK1, SRRM1, SRRM2, SRSF1, SRSF3, SRSF4, SRSF5, SRSF6, SRSF7, SRSF9, SSRP1, STEAP1, STEAP2, STEAP3, STT3A, STXBP3, SUPT16H, SURF4, SUSD5, SYNCRIP, SYPL1, TARDBP, TCOF1, TENM3, TFRC, TGFBR1, THRAP3, TMED10, TMEM33, TNFRSF10B, TOMM20, TOMM40, TOP1, TOP2A, TPBG, TRAP1, TRIM28, TSPAN14, TSPAN33, TSPAN6, TUBA1A, TUBA4A, TUBB, TUFM, U2AF2, U2SURP, ULBP2, ULBP3, UNC5B, UNC5C, UQCRC1, UQCRC2, VASN, VDAC1, VDAC2, VDAC3, VIM, WDR6, WLS, WNT5A, XPR1, XRCC5, XRCC6, XRN2, ZCCHC17, ZDHHC5, ZMPSTE24, ZNF326

Column: pnas.2009206117.sd01.xlsx-EXO_R1_R2_588-F_N_Sig; pnas.2009206117.sd01.xlsx-EXO_Enrich_vs_Competition_362-Enrichment_392
Genes (376): ABCC1, ACAT1, ACO2, ACTB, ACVR1B, ADAM10, ADAM15, ADAM17, ADAM9, ADAR, ADIPOR1, AHSG, ALCAM, ALDOA, ALPL, AMOT, ANO6, ANTXR2, APLP2, APP, ASIC1, ATP11C, ATP1A1, ATP1B1, ATP1B3, ATP2B1, ATP2B4, ATP5F1A, ATP5F1B, ATP6V0A1, ATP7A, ATRN, BANF1, BCAM, BCAP31, BSG, BTN2A1, C1orf35, CADM4, CALR, CALU, CANX, CD109, CD276, CD40, CD44, CD47, CD55, CD59, CD81, CD9, CD99L2, CDC50A, CDH1, CDH2, CDON, CEMIP2, CLDND1, CLTC, CNNM4, CNTN1, CPD, CPM, CPNE3, CS, CSNK2A1, CTNND1, CXADR, CYB5R3, DAG1, DBN1, DCBLD1, DCBLD2, DDX1, DDX17, DDX21, DDX3X, DDX5, DHX9, DLD, DNASE1L1, DSC2, DSG2, ECE1, ECHS1, EDIL3, EEF1A1, EEF2, EFNA5, EFNB1, EFNB2, EFNB3, EGFR, EIF4A3, ELAVL1, EMB, ENPP1, EPB41L2, EPHA2, EPHA4, EPHA7, EPHB4, ERBB2, ERH, ESYT1, ETFA, F5, FBLN1, FKBP8, FLRT3, FUBP3, FZD6, FZD7, GANAB, GAS1, GJA1, GNAI3, GNB1, GNL3, GOLIM4, GOLM1, GOT2, GPC3, GPC4, H1-2, H1-3, H1-4, H2AC20, HADHA, HLA-B, HMOX2, HNRNPA0, HNRNPA1, HNRNPA2B1, HNRNPA3, HNRNPAB, HNRNPD, HNRNPF, HNRNPH1, HNRNPH3, HNRNPK, HNRNPL, HNRNPM, HNRNPR, HSD17B10, HSP90AB1, HSP90B1, HSPA5, HSPA8, HSPA9, HSPD1, HSPE1, IFNGR1, IGF1R, IGF2R, IGSF3, IGSF8, IL1RAP, IL6ST, ILF2, ILF3, IMMT, INSR, IRS4, ITGA1, ITGA2, ITGA3, ITGA5, ITGA7, ITGA8, ITGAV, ITGB1, ITGB5, ITIH2, JAM3, JUP, KHSRP, KIAA1549, KLRG2, KPNB1, KRT17, KRT6A, LAMB1, LDHB, LDLR, LMAN2, LMNB1, LNPEP, LRFN1, LRPPRC, LRRC4B, LRRC59, LRRC8A, MACROH2A1, MATR3, MCAM, MDH2, MERTK, MET, METAP1, MFAP3, MFGE8, MME, MOXD1, MPZL1, MRC2, MTCH2, MTHFD1L, MXRA8, MYADM, MYBBP1A, NAT10, NCR3LG1, NCSTN, NEO1, NOL9, NONO, NOP56, NOP58, NOTCH2, NOTCH3, NPM1, NPTN, NRCAM, NRP1, OAT, OCLN, P4HB, PARP1, PCBP1, PCBP2, PCDH10, PCDH7, PCDH9, PCDHGC3, PDHA1, PDHB, PDIA3, PDIA4, PDIA6, PGRMC2, PHB1, PHB2, PLD3, PLXNA1, PMPCB, PPIA, PRDX1, PRNP, PROCR, PRPF19, PRPF8, PTBP1, PTGFRN, PTGIS, PTK7, PTPRA, PTPRG, PTPRK, PVR, RAB14, RAB7A, RANBP2, RBMX, ROBO1, ROR1, ROR2, RPL10, RPL10A, RPL13, RPL18, RPL18A, RPL23, RPL27, RPL27A, RPL3, RPL30, RPL4, RPL5, RPL6, RPL8, RPL9, RPS11, RPS12, RPS23, RPS27A, RPS3, RPS3A, RPS4X, RPS5, RPS7, RRP12, RTN4R, RTN4RL2, RUVBL1, SCAMP4, SCARB1, SEMA4C, SERPINC1, SERPINH1, SF3A3, SF3B1, SF3B3, SFPQ, SHISA2, SLC12A2, SLC12A7, SLC16A1, SLC19A1, SLC1A3, SLC1A5, SLC20A1, SLC20A2, SLC26A2, SLC26A6, SLC29A1, SLC2A1, SLC30A1, SLC35F2, SLC38A1, SLC38A2, SLC39A10, SLC39A14, SLC39A6, SLC3A2, SLC44A1, SLC4A2, SLC7A1, SLC7A11, SLC7A2, SLC7A5, SLIT2, SLITRK3, SLITRK5, SMPDL3B, SND1, SNRNP200, SORT1, STEAP1, STEAP2, STEAP3, STXBP3, SUSD5, SYNCRIP, SYPL1, TARDBP, TFRC, TGFBR1, TMED10, TNFRSF10B, TOMM20, TOP1, TPBG, TRIM28, TSPAN33, TSPAN6, TUBA1A, TUBB, TUFM, ULBP2, ULBP3, UNC5B, UQCRC1, UQCRC2, VASN, VDAC1, VDAC2, VDAC3, VIM, WDR6, WNT5A, XRCC5, XRCC6, XRN2, ZDHHC5, ZMPSTE24
